Paper: PMC6154146
Source: Rummagene, which extracts columns of genes from supplementary tables. Genes are given as human symbols even where the study used another organism, and not in the table's order.

Column: 18-0589.nxml--State
Caption: also found to be positive for >1 bovine respiratory disease pathogen (n = 12, **Table 1**)  Cycle thresholds for ICV and other bovine respiratory pathogens in 12 ICV strong positive samples from cattle with respiratory disease, United States, October 2016–January 2018*TXOKMOCOMTNEMNKS
Genes (5): CASP4 AQP1 MCAT BSG ELANE
